Paper: PMC6437924
Gene lists read by software from the paper's tables and supplementary files (Rummagene). Names were converted to human gene symbols, whatever the organism studied; row order is not kept.

Column: 13024_2019_313_MOESM1_ESM.docx-0-CNV_genes
Caption: reported genes. Using the exact match of term “ALS” or “motoneuron disease,” we retrieved **1**  Table S1. Genes related to ALS in CNV and HUGE databases. (DOCX 31 kb)
Genes (57): ABHD4, ADSS1, AKT1, ALOX15, ANG, ANO9, APOE, ARL8B, ARPP19, ARRB2, ARSJ, AVP, AXIN2, BAIAP3, BCR, BRCA2, C1QTNF8, CABLES2, CACNA1H, CALHM2, CALHM3, CD83, CDCA2, CDH7, CEP72, CHAC2, CLCN7, CLIP2, CMTM7, COX7C, CPLX1, CRAMP1, CRISPLD1, CXCL16, DAD1, DDX54, DPP6, FGGY, FUS, GRN, HFE, INTS14, LMNTD2, MROH6, PON1, PON2, PON3, PTX4, RBBP8NL, RITA1, SMN1, SMN2, SOD1, TARDBP, TSR3, UQCC4, VEGFA

Column: 13024_2019_313_MOESM1_ESM.docx-0-CNV_genes_1
Caption: reported genes. Using the exact match of term “ALS” or “motoneuron disease,” we retrieved **1**  Table S1. Genes related to ALS in CNV and HUGE databases. (DOCX 31 kb)
Genes (55): ADGRG7, ALAD, CALHM4, CHGB, CHMP2B, CST3, DCTN1, DEAF1, DERA, DGKQ, DHX35, DNAH8, DPP8, DRD4, DRG2, EDEM1, EEF1D, EID2, EME2, EPS8, EXOC3, FABP2, FAHD1, FAM114A1, FAM169A, FASTKD5, FBXL2, FGFRL1, GAK, GATA5, GGTLC2, GLP1R, GNAQ, GNPTG, GOLGA4, GOLT1B, GPR37, GSDMD, GUCY2C, H2AJ, HAGH, HINT3, ITPR2, KIFAP3, MAPT, MTHFR, OPTN, PAMR1, SACK1D, SERPINE1, TMEM106B, TNF, UNC13A, VAPB, XRCC1

Column: 13024_2019_313_MOESM1_ESM.docx-0-CNV_genes_2
Caption: reported genes. Using the exact match of term “ALS” or “motoneuron disease,” we retrieved **1**  Table S1. Genes related to ALS in CNV and HUGE databases. (DOCX 31 kb)
Genes (53): ALS2, ATOSA, CDHR5, DCP1A, DRC10, ELP3, EXOC4, HOXB2, HOXB3, HOXB4, HOXB5, HOXB6, HOXB7, HOXB8, HOXB9, IDUA, IFT140, IGFALS, INF2, IRF7, KL, LAMA5, LIPC, LRRC56, LYRM4, LZIC, MADD, MAPK8IP3, MED11, MED13L, MED29, MRPS34, MT-ND5, MTMR7, MYO15A, N4BP2L1, N4BP2L2, NAPRT, NDUFC1, NEFH, NME3, NMNAT1, NUBP2, OR4K1, PRPH, PSEN1, PTGS2, PVR, SCNN1A, SELE, SHROOM3, SUSD1, ZFP64

Column: 13024_2019_313_MOESM1_ESM.docx-0-CNV_genes_3
Caption: reported genes. Using the exact match of term “ALS” or “motoneuron disease,” we retrieved **1**  Table S1. Genes related to ALS in CNV and HUGE databases. (DOCX 31 kb)
Genes (56): ACTR5, ANGPTL4, CAV1, HACD3, IGDCC3, NELL1, NOS3, NPPA, OGG1, OR4K15, OR4K2, OR4K5, PALM2AKAP2, PARP16, PBXIP1, PDCD11, PDE5A, PDGFB, PELP1, PGF, PHRF1, PKP3, PMVK, PPP1R16B, PRAME, PRKD1, PYCR3, PYROXD1, RAB33B, RASSF7, RBP7, RDH13, RECK, RECQL, RHAG, ROBO4, RPS21, RSPH4A, RWDD1, SCT, SERPINB12, SERPINB13, SERPINB3, SIGIRR, SIK1, SIVA1, SLC11A2, SLC24A1, SLC26A1, SLC5A9, SLC9A3, SLK, SOX8, STC2, VCP, VDR

Column: 13024_2019_313_MOESM1_ESM.docx-0-CNV_genes_4
Caption: reported genes. Using the exact match of term “ALS” or “motoneuron disease,” we retrieved **1**  Table S1. Genes related to ALS in CNV and HUGE databases. (DOCX 31 kb)
Genes (57): ANK1, ARHGAP18, ATP5MK, CFAP52, FBXO8, FIG4, GNB3, GSS, GSTO1, HGF, MTF1, NSA2, SPP1, SPSB3, SSTR5, ST8SIA6, STARD13, STC1, STK39, STRAP, SYN3, TAF5, TCERG1, TELO2, TFG, TGFB1, TICAM2, TIGD5, TIMP2, TM4SF5, TMED7, TMEM156, TMEM175, TNS1, TPCN1, TPPP, TPSAB1, TPSB2, TPSD1, TPSG1, TRIM45, TRMT11, TTF2, TXNRD1, UBE2I, UBE4B, UNKL, UPF2, USP53, VIM, VTCN1, WBP11, WNT10B, WNT5A, XCL1, XCL2, YWHAE

Column: 13024_2019_313_MOESM1_ESM.docx-0-CNV_genes_5
Caption: reported genes. Using the exact match of term “ALS” or “motoneuron disease,” we retrieved **1**  Table S1. Genes related to ALS in CNV and HUGE databases. (DOCX 31 kb)
Genes (55): APOA4, APOB, APOC3, ATXN1, BTN2A1, CDH7, CDK3, DEPDC1B, DERA, ELMOD2, ENDOG, ERCC8, FAM135B, HINT3, HPGD, HUS1, ICAM1, INHBA, IP6K2, ITGA2, ITGB3, KYAT1, LAMA1, LDLR, LEP, LIPC, LRRC30, MIF, MMP1, MMP12, MMP3, MTMR7, NCOA7, OR3A1, OR3A2, RALGAPA1, RIMS2, SLC26A6, SPOUT1, STRAP, SYK, TBC1D13, TEX101, TRMT11, UCP1, UQCRC1, ZBTB42, ZC3H3, ZCCHC2, ZER1, ZFP36, ZMYND15, ZNF280A, ZNF280B, ZUP1

Column: 13024_2019_313_MOESM1_ESM.docx-0-CNV_genes_6
Caption: reported genes. Using the exact match of term “ALS” or “motoneuron disease,” we retrieved **1**  Table S1. Genes related to ALS in CNV and HUGE databases. (DOCX 31 kb)
Genes (56): ADK, AGT, AGTR1, AK8, ANXA5, ARL8B, BBS7, BPIFA3, BTN1A1, CACNA2D1, CCDC82, CCNA2, CHCHD6, COL7A1, COX7C, CSAD, DHX57, EDA2R, EDEM1, ELOVL7, EPO, EPS8, EXO5, EXOSC9, F2, F5, F7, FGB, FMNL2, FMO1, GALNT1, GEMIN6, GJB6, IL18BP, ITGB7, LPA, LPL, LTA, MAD2L1, NAT2, NEK11, NHP2, NLGN1, PRDM5, RMND5B, RXFP2, SLC12A8, SMIM43, SUN3, SYT8, THADA, TNNI2, TRPC3, TYMP, ZNF684, ZNF740

Column: 13024_2019_313_MOESM1_ESM.docx-0-CNV_genes_7
Caption: reported genes. Using the exact match of term “ALS” or “motoneuron disease,” we retrieved **1**  Table S1. Genes related to ALS in CNV and HUGE databases. (DOCX 31 kb)
Genes (42): ACTN3, ACYP2, ADRB2, ADRB3, BBS1, BPIFA1, CETP, CFAP52, CHRNA3, CHRNA4, CHRNB4, CLNK, CP, DHFR, DSEL, EVPL, GSTO2, JRKL, MACROD2, MAN1A2, NDNF, NIPA1, OR3A2, OR51F2, OR51T1, PPM1K, PTPRM, RARG, RGPD6, SERPINB13, SLCO4C1, SOAT2, SRP68, ZDHHC24, ZFP69, ZNF519, ZNF578, ZNF600, ZNF611, ZNF701, ZNF808, ZNF83
